Source: Rummagene, which extracts columns of genes from supplementary tables. Genes are given as human symbols even where the study used another organism, and not in the table's order.

Genes (5): EGLN1, EGLN2, EGLN3, HIF1A, VHL
Column: animals-15-00595.nxml-Table_2-Gene

Paper: PMC11851762
